Paper: PMC8321700
Gene lists read by software from the paper's tables and supplementary files (Rummagene). Names were converted to human gene symbols, whatever the organism studied; row order is not kept.

Column: main.nxml--Gene
Caption: factors is associated with upregulated and downregulated genes in different infected conditions (Table 3, **Table 4**)  Transcription factor (TF) significantly (p-value < 0.05) associated with downregulated metabolic DEGs. The number of occurrences of each TF in different host conditions is givenSP1NFE2L2SREBF1SMARCA4NFYCPPARGNRF1SREBF2PPARA
Genes (22): GPCPD1, LAP3, SLC7A2, SLC9A8, SAT1, TYMP, GCH1, ASS1, CSGALNACT1, PDE4B, PTGS2, NAMPT, PTEN, CMPK2, NT5E, KYNU, SOD2, DUOX2, ABCA1, B4GALT1, IREB2, EXT1

Column: main.nxml--TF
Genes (9): PPARA, PPARG, NFYC, SREBF2, SMARCA4, NFE2L2, SREBF1, NRF1, SP1
